Gene lists read by software from the paper's tables and supplementary files (Rummagene). Names were converted to human gene symbols, whatever the organism studied; row order is not kept.

Genes (5): ATP5PF F3 F7 F5 F2
Column: IJBMS-14-383.nxml--Formulation
Caption: shown in Figure 3. The results of mean dissolution time calculated from release profiles (**Table 4**)  MDT calculated for different formulationF1F2F3F4F5F6F7

Paper: PMC3586828
